Paper: PMC10710189
Gene lists read by software from the paper's tables and supplementary files (Rummagene). Names were converted to human gene symbols, whatever the organism studied; row order is not kept.

Column: dmso-16-3937.nxml--Host_Gene
Caption: (Figure 3A and B). The top 20 upregulated and downregulated circRNAs are shown in **Table 1**  The Top 20 Up-Regulated and Down-Regulated circRNAs Between HG Group and Control GroupHigh 3FGD1PLOD1TOMM70APIEZO2AADATNKIRAS2RIC1YIPF6RABAC1POLR2AZNF512TTLL4FANCEFHL3ATP6V1DDYNC1H1SH3TC1ALG8GTPBP1TRIM14DNAH5MTHFD1LEML5CLTCL1PRDM15MMS19CASC15WIPI1ASB1NPHP4BIRC6LY6EAGO4MRPL36PSME4KDM1BGARSNAGPARAB31COG3
Genes (38): AADAT AGO4 ALG8 ASB1 ATP6V1D BIRC6 CLTCL1 COG3 DNAH5 DYNC1H1 EML5 FANCE FGD1 FHL3 GTPBP1 KDM1B LY6E MMS19 MRPL36 MTHFD1L NAGPA NKIRAS2 NPHP4 PIEZO2 PLOD1 POLR2A PRDM15 PSME4 RAB31 RABAC1 RIC1 SH3TC1 TOMM70 TRIM14 TTLL4 WIPI1 YIPF6 ZNF512
